Paper: PMC5903492
Gene lists read by software from the paper's tables and supplementary files (Rummagene). Names were converted to human gene symbols, whatever the organism studied; row order is not kept.

Column: jpr-11-715.nxml--Genes
Caption: deregulation in the mouse and in endometriotic lesions: 13 downregulated and 17 upregulated genes (**Table 2**)  Genes commonly deregulated after Dlx5/6 inactivation in the mouse uterus and in human endometriosis implantsLog2 fold changeDownDLX5NOXA1DMRTA1KIAA1324SLC27A2GABRPSAPCD2CENPWPLCH1GJB3DPP6OSCP1JAZF1UpCBSNAIP5EMBCLIP4PIK3AP1LAPTM5CTGFNAIP2CACNA2D3LTBP2TNS3RAB20SYTL2LBHENC1MANBAGALM
Genes (26): CACNA2D3 CBS CCN2 CLIP4 DMRTA1 DPP6 ELAPOR1 EMB ENC1 GABRP GALM GJB3 JAZF1 LAPTM5 LBH LTBP2 MANBA NOXA1 OSCP1 PIK3AP1 PLCH1 RAB20 SAPCD2 SLC27A2 SYTL2 TNS3

Column: jpr-11-715.nxml--Gene
Genes (28): CACNA2D3 CBS CCN2 CENPW CLIP4 DLX5 DMRTA1 DPP6 ELAPOR1 EMB ENC1 GABRP GALM GJB3 JAZF1 LAPTM5 LBH LTBP2 MANBA NOXA1 OSCP1 PIK3AP1 PLCH1 RAB20 SAPCD2 SLC27A2 SYTL2 TNS3
